Paper: PMC6589776
Source: Rummagene, which extracts columns of genes from supplementary tables. Genes are given as human symbols even where the study used another organism, and not in the table's order.

Column: mbc-30-778-s002.xlsx-E1-Unnamed_2; mbc-30-778-s002.xlsx-E1E2-Unnamed_2
Caption: Click here for additional data file
Genes (54): MYH9 TUFM ACTBL2 SFXN1 NOP56 EIF2S1 DDX5 LRRFIP2 CAPZB SLC25A10 MACROH2A1 H4C1 TMOD3 IQGAP1 ACTN1 MIF ACTN4 RPL23 GSN DKC1 MYO1B HSPA5 TUBB ATP5F1A TAB3 RPL12 HSPA9 LMNA ACTG1 RPS7 RPS12 CAPZA2 RPS3 HSPB1 SPTAN1 PRMT7 SMARCD1 NOP58 HNRNPF RPS16 EIF2S2 HSPA8 MYO6 SFPQ KRT18 RBM14 LAD1 NPM1 NEFM H1-2 HNRNPA2B1 KRT8 HNRNPK TAF15

Column: mbc-30-778-s002.xlsx-E2-Unnamed_2; mbc-30-778-s002.xlsx-E1E2-Unnamed_14
Caption: Click here for additional data file
Genes (55): SNRPD3 RPS11 HNRNPC CAPZB HSPB1 EIF2S1 TUBB MIF HSPA5 HNRNPA2B1 RPS7 IQGAP1 LOXHD1 KRT8 NUCLEOLIN CCT2 RPLP2 TMOD3 CAPZA2 RPL12 RPS24 BANF1 RPS3 RPL6 MYL6 NEFM SEC11A H1-2 TAB3 DBN1 KRT18 KRT2 PRMT7 H4C1 CFL1 EIF2S2 MYH7 RPS14 MYO1B HNRNPA1 H1-4 HNRNPU NPM1 CAPZA1 YBX1 ACTG1 ACTN4 DDX3X HNRNPA3 MACROH2A1 RPS15A CCT4 RPL23 MYH9 SLC25A5

Column: mbc-30-778-s002.xlsx-Common_interactors-Unnamed_2
Caption: Click here for additional data file
Genes (30): H4C1 HSPA5 RPS7 EIF2S2 H1-2 KRT18 PRMT7 RPL12 NPM1 RPL23 MYO1B IQGAP1 NEFM CAPZB MYH9 HSPA8 KRT8 ACTN4 HSPB1 CAPZA2 EIF2S1 TMOD3 HNRNPF MIF HNRNPA2B1 MACROH2A1 TAB3 TUBB ACTG1 RPS3

Column: mbc-30-778-s002.xlsx-Common_interactors-Unnamed_14
Caption: Click here for additional data file
Genes (29): MYO1B EIF2S2 IQGAP1 TAB3 MIF NEFM HSPA5 MACROH2A1 KRT18 RPS7 TMOD3 KRT8 H4C1 RPL12 MYH9 HNRNPA2B1 TUBB H1-2 ACTG1 RPS3 NPM1 ACTN4 CAPZA2 CAPZB RPL23 HNRNPC PRMT7 HSPB1 EIF2S1
